Gene lists read by software from the paper's tables and supplementary files (Rummagene). Names were converted to human gene symbols, whatever the organism studied; row order is not kept.

Genes (6): IL18, IL1A, IL1B, IL31, IL33, IL6
Column: 13287_2020_Article_1557.nxml--Decreased_levels_in_PE-DBMSCs
Caption: was recorded as median fluorescence intensity. A number of molecules as shown in Table **1**  Differential gene expression in PE-DBMSCs as compared to normal DBMSCsAnti-inflammatory cytokinesIL10IL19IL20IL22IL10RAIL20RA

Genes (6): CCL17, CCL18, CCL24, CCL27, CCL3, CXCL11
Column: 13287_2020_Article_1557.nxml--Increased_levels_in_PE-DBMSCs

Genes (6): IL10, IL10RA, IL19, IL20, IL20RA, IL22
Column: 13287_2020_Article_1557.nxml--Unnamed_2

Paper: PMC6975087
